Paper: PMC9278718
Source: Rummagene, which extracts columns of genes from supplementary tables. Genes are given as human symbols even where the study used another organism, and not in the table's order.

Column: nlab086.nxml--Antigen_Epitope
Caption: series. This sIA series has also been analyzed earlier for inflammatory and lipid characteristics (**Table**)  Primary Antibodies Used in the ImmunostainingsSAACOX2PGE2RCD68CD163CD3CD31CD34Mast cell tryptaseMast cell chymaseαSMAapoA-1apoB-100HNEAdipophilinABCA1MPOMMP-9
Genes (10): ABCA1, ELANE, MMP9, CD163, APOB, CD34, MPO, PECAM1, MT-CO2, CD68
